Paper: PMC13785046
Source: Rummagene, which extracts columns of genes from supplementary tables. Genes are given as human symbols even where the study used another organism, and not in the table's order.

Column: 42255_2026_1639_MOESM1_ESM.pdf-1-Target_reagent
Genes (19): CD34 SLAMF1 DPP4 ITGB1 ATXN1 AIF1 CD63 LYVE1 LGALS3 ICAM1 CD19 MRC1 KDM6B CCR2 PTPRC CD68 PECAM1 CD9 FCGR1A
